Paper: PMC10972824
Gene lists read by software from the paper's tables and supplementary files (Rummagene). Names were converted to human gene symbols, whatever the organism studied; row order is not kept.

Column: mmc1.pdf-0-Unnamed_0
Genes (20): AURKA, AUTS2, CCR6, CCT6A, CDS2, CHMP4B, DOCK7, EIF3D, ERRFI1, FERMT2, LDB1, NAA50, OR8B12, ORC6, POLE2, PRKAR1A, RFC3, SNX25, TMBIM1, UBALD1
